Source: Rummagene, which extracts columns of genes from supplementary tables. Genes are given as human symbols even where the study used another organism, and not in the table's order.

Genes (5): CLOCK, CSNK1E, CRY1, CRY2, NR1D1
Column: KMCO_12_2561292.nxml-Table_1-Gene

Genes (9): MYC, CREM, TIMELESS, VEGFA, CRY2, PER1, CSNK1E, CCND1, DBP
Column: KMCO_12_2561292.nxml-Table_2-Gene

Genes (16): CLOCK, CSNK1E, TGFA, DBP, CRY2, VEGFA, MAP3K8, MYC, CCND1, PER2, CREM, NR1D1, PER1, CRY1, BMAL1, TIMELESS
Column: KMCO_A_2561292_SM4084.docx-0-gene_name

Paper: PMC12459363
